Paper: PMC3145050
Gene lists read by software from the paper's tables and supplementary files (Rummagene). Names were converted to human gene symbols, whatever the organism studied; row order is not kept.

Column: NIHMS299446-supplement-7.xls-SuppData9_csv-Supplementary_Table_12_Genes_with_higher_gene_expression_variability_in_cancer_compared_to_normal
Genes (552): DGAT2, TREX2, AMT, ZNF511, SIM2, CST1, MATN2, TRIB3, TMEM71, ITGA5, FADS1, SERPINB3, VSIG1, TCEA3, HIBADH, IL17A, FMO3, SCAND3, DDC, SPIRE1, SCARA5, S100A12, ALPK3, PHLDA1, LEMD1, SLC28A3, PTGES, CXCR2, TTYH3, SEC16B, ELF5, BUD31, HSPA2, B3GNT6, SLCO1B3, NPHP1, SLFN13, GRAMD2A, ALDH1A1, PAQR5, EPHB1, KRT20, RARRES1, SERPINA3, SRPX2, TNFRSF11B, CCN4, TNFRSF17, ART3, MTCL1, CFAP263, RPL39L, ALKBH3, CPS1, PM20D2, IL24, ANXA10, LRRC2, FXYD3, TAC1, FANCI, ONECUT2, LFNG, EXO1, SERPINA1, PLAU, LPL, MNS1, LRRC8E, SLC7A11, CKAP2L, STC1, HGF, TSPAN1, UGT2A3, TRIM29, DNAJC12, MNAT1, ADGRF1, SLC66A3, REN, EPB41L3, COL1A1, DIO2, DDIAS, CLDN2, MAGEA2B, PCK1, ANXA9, PCSK1, PCP4, DHRS11, TNS4, RUNX1, GALNT12, CNTNAP3, THBS2, MB, PKIA, COL12A1, SEMA6A, REG4, KRT6B, ATP5MG, CMBL, CXCL8, IL17RD, SLC16A7, CENPI, TCN1, C1orf21, TLR4, SLC38A5, NUDC, CYP4X1, NOTUM, MRPS21, CIBAR1, SPTLC1, SLAIN1, PSPH, AQP3, E2F7, CXCL11, SERPINB7, MTUS2, CEACAM7, SLC22A3, CLCN4, IMPA2, PCDH7, NFIA, STC2, ORM1, ZIC2, IL22, BBS5, CNTN3, ITM2A, RPGRIP1L, DHRS2, KCNH8, BDNF, C2CD4A, SMPDL3A, TFDP1, KLK6, COXFA4L3, FAIM2, KCNMB4, TAF8, COL11A1, CXCL6, CYP1B1, MUCL1, C3orf70, AJUBA, PTPRN2, CDKN2B, BAG2, FCAR, AHNAK2, SDCCAG8, SLC26A3, C16orf46, KRT80, SMARCA1, UNC93A, SKAP2, IGFBP5, PTP4A3, CIMIP2C, FOLH1, TENT5C, NOS2, MAOA, UNC5CL, ADAMTS9, PLAUR, NME5, CBR3, GPR37, LMCD1, ZG16, ALDH1A2, AMIGO2, RTEL1, ALDH4A1, MND1, VAV2, SNTB1, HOXA5, GUCA2A, RGS20, CDKN1A, BNIP3, HS6ST2, NRCAM, NPTX2, IL11, SLC35D3, COL8A1, IL33, HIGD1A, KRT7, CTTNBP2, CYB5R2, SSBP2, ZNF670, HOXA3, EIF2B3, AXIN2, MET, PARPBP, CKMT2, ARMC10, APLF, SEMG1, RLN2, FAP, COL17A1, NR3C2, GCSH, SERPINA7, STK31, GABRP, ERCC6L, GGT6, SBSPON, CHST3, PRIM2, FIGNL1, TACSTD2, TNFRSF10C, FREM2, MAGEA6, NMU, SIAE, APCDD1, TBX3, MARCKS, ALDH1B1, UBE2T, CCNB1IP1, DCN, SYT13, CEMIP, PMAIP1, STOX1, IL1A, RRM2B, EDNRA, ALDH1L1, SERPINB4, GRHL1, PKIB, LRP11, GRIN2D, PROX1, PFN2, CHST4, CYP27B1, KCNMA1, CHEK1, SLC35E4, FCGRT, REG3A, KRT23, CHFR, POLH, PLEKHB1, MYO1A, GMPR, INHBA, WASF1, CDH3, KLK12, CHI3L1, DRP2, UCHL5, MALSU1, IRAK1, TNNC2, ADH4, PDPN, MS4A12, VPS4B, DUOXA2, ABHD6, IL6, LIMCH1, CADPS, TGIF2, FDPS, SLC26A2, SESN3, ANGPT2, MCM4, APOA2, LGR5, SAA2, S100A2, ABHD2, KLHL13, CA1, C4BPA, SSX2IP, SHCBP1, PRDM13, LRRC34, POMGNT2, ADAMDEC1, MMP7, SLC4A4, CAB39L, ODAM, OSR2, MMP10, FMR1, POLR3G, CA9, SLCO3A1, ASNS, AZGP1, ADAMTS2, TRPM2, TMT1A, MMP1, FZD3, CDKN1C, HEPACAM2, CES2, TXNL1, FAM89A, TCF12, CATSPERB, CDC45, ADAM12, SPP1, CENPN, KCNJ15, LRP8, PLAAT3, OXGR1, OTUB2, HAUS6, PADI2, PHGDH, MALL, TNIP3, NEFL, THEM4, REG1B, LCN15, SPRR1B, PCDHB9, IL1B, IFT56, SPATA6, F2RL2, GGCT, DDIT4L, CCL26, SESN1, TESC, SLC6A6, TMPRSS3, CLCA1, TTC9, PAIP1, RASSF6, RTL8A, HES6, CELSR3, PROK2, MMP3, WDHD1, ALDH1A3, STRIP2, FST, FCGR3B, WFS1, KRT6A, CYB5D1, PDE10A, PLCE1, KITLG, TFPI, VSNL1, CXCL14, MEP1A, MMP19, GPR15LG, EPHX4, CIP2A, TSPAN5, CXCL5, DSC3, GPR160, NPW, WDR4, SLC16A4, CCN6, ESCO2, SCRN1, BRCA2, VMO1, KANK1, REEP1, EVA1A, C2orf15, FAM131B, PRR15, PHF19, HOMEZ, WDR12, GALNT1, PSAT1, GABRB2, SLC6A14, LDLRAD3, PROM2, KHDRBS3, PIGX, TSPAN7, PLAC8, GAD1, NR3C1, ASB9, SLC4A11, HOMER1, DNAH14, FRMD5, BEX4, DSG3, SERPIND1, TMEM182, FOSL1, RBM11, FPR1, ZCCHC17, WDR72, RNF183, MCM10, IL13RA2, PARVB, MSLN, GAL, RBPMS, MPP1, RPL7L1, RGMB, RAI2, MAGEA11, CBFA2T3, MATCAP2, DEFA1, PWWP3B, RUBCNL, LPAR1, HOXA7, CHCHD7, FRZB, CWH43, NEIL3, DPEP1, RAP1GAP, SMOC2, HPGD, NECTIN3, HELLS, SLC2A1, TMEM17, BMP7, PTGS2, PAH, KICS2, NSD2, SFXN3, ATP8B1, SPRR1A, NRXN3, DPYSL2, BEX2, GOLM1, ZFP69B, TEAD2, CEL, BMAL2, ARHGAP11A, CLDN1, NKAIN2, PCDHB15, TRIM7, SLITRK6, CSPP1, ASCL2, APOLD1, HOXA10, KLK10, FSTL5, FCGBP, DAPL1, SERPINE1, PCCA, SATB2, HCAR3, BEX3, BCL2, SEMA6D, NXPE4, FABP1, HSPA4L, ITLN1, ESM1, CA2, ARNT2, CFD, ITPK1, PAX9, NAPEPLD, SNRPA1, ACSL6, DKK1, IGFL2, AP1S3, PLCB1, SLC39A5, KCNJ8, SLC11A2, ULBP2, MSX2, NR5A2, PTPN13, PLEKHS1, KRT17, DEFB4A, SYT1, KIAA1549, PTGDR, DIAPH3, NEB, PCDHA6, KLK8, DLAT, TFAP2A, RP9, DUSP4, ORC1, PDGFRB, KLHL32, SOX1
